Paper: PMC3101704
Source: Rummagene, which extracts columns of genes from supplementary tables. Genes are given as human symbols even where the study used another organism, and not in the table's order.

Column: cddis20114x4.xls-Foglio1-Lembo_Fazio_et_al_Supplementary_Information_Table_S1
Caption: Click here for additional data file
Genes (78): BAK1 PLK1 FASLG MGST1 TRADD GAS1 CSE1L IGF1 BCL2A1 TNFRSF1B BID MYCN BIRC3 LTA IGF2R NFATC1 LTB CLK1 BIRC5 TP73 CASP1 CD70 POR MCL1 GSTP1 PCNA IGF1R DFFA TANK TNFRSF1A IGFBP6 MAPK8 IGFBP4 TNFSF10 FAS JUN CASP3 XIAP BAD MAPK10 BIK CRADD TRAF6 ADAM17 IGF2 MAPK12 CFLAR RAF1 GSTT1 CLU FADD TNFRSF10A E2F5 RIPK1 AKT1 TRAF2 BAX ING1 BNIP3 BCL2L1 RB1 GRB2 MAPK9 AKT2 NFKB1 TRAF5 BCL2 CASP4 TRAF3 TNFRSF10B MAPK14 BIRC2 ABL1 GSR MAP2K5 MAP2K6 CASP2 MAP3K14

Column: cddis20114x4.xls-Foglio1-Unnamed_4
Caption: Click here for additional data file
Genes (92): MAP3K14 MAPK14 ABL1 TNF CSE1L GSTP1 BIK AKT2 MCL1 BAG1 CRADD POR MAPK10 E2F5 CASP2 PCNA TNFSF10 MGST1 BAX AKT1 GSR RIPK1 LTA BCL2 CASP8 TRAF6 CASP4 IGFBP3 TFDP2 IGFBP4 BIRC2 BAD MAPK12 BID MAP2K5 TNFRSF1A BNIP3 FASLG ING1 LTB XIAP IGF1 FADD BIRC3 MAP2K6 MAPK1 NFATC1 TNFRSF1B GSTT1 DFFA IGFBP2 MAPK3 MAPK9 MAPK8 TRAF2 BCL2L1 CLK1 RAF1 IGFBP5 MYCN TP73 CASP1 TNFRSF10B BIRC5 MAP2K1 FAS TANK TRADD BAK1 RB1 TRAF3 IGF1R GAS1 CLU GADD45A IGFBP6 IGF2R NFKB1 GRB2 TFDP1 MAPK7 TNFRSF10A GPX1 PLK1 BCL2A1 CFLAR TRAF5 ADAM17 CASP3 IGF2 CD70 JUN
